Paper: PMC6660590
Source: Rummagene, which extracts columns of genes from supplementary tables. Genes are given as human symbols even where the study used another organism, and not in the table's order.

Column: mmc2.xlsx-Table_1A-Table_1A_Atherosclerosis-associated_hypermethylated_DMRs_with_PMD_40_a
Caption: Multimedia component 2
Genes (659): A4GALT, ABCB5, ABCC12, ABHD11, ABHD5, ABLIM1, ACAD10, ACKR3, ACOT7, ACSL3, ACTN1, ACTR3C, ACTRT2, ACVR2A, ADAM22, ADARB2, ADCY3, ADCY9, ADGB, AEBP2, AFAP1, AGBL1, AGR2, AGTPBP1, AHNAK, AKR1C1, ALLC, ANKH, ANKRD17, ANKRD6, ANKS1A, ANO1, ANO6, AOPEP, AP1B1, AQR, AREL1, ARF3, ARHGAP10, ARHGAP15, ARHGAP26, ARHGEF10L, ARMC9, ASB1, ASB3, ASIC2, ASTN1, ASXL1, ATP10A, ATP10B, ATP6V0A4, ATXN10, AUTS2, AXIN2, B3GALNT1, BABAM2, BACH2, BAG3, BAIAP2, BATF, BCAS3, BCAT1, BCKDHB, BCL11B, BEND5, BICRA, BNC2, BST1, C1orf198, C1orf21, C8orf76, CABLES1, CACNA2D3, CADM3, CAMK1D, CAMK2G, CAMTA1, CAPZB, CASZ1, CBY1, CCBE1, CCDC117, CCDC13, CCDC149, CCDC8, CCN4, CD83, CDC14B, CDC37L1, CDH2, CDK5RAP2, CDK9, CDKN3, CELF2, CEMIP2, CENPF, CEP120, CEP350, CEP55, CFAP92, CFDP1, CHAF1B, CHST11, CLEC16A, CLMP, CLSTN1, CLUH, CMTR1, CNKSR3, CNTN5, COL22A1, COL27A1, COL4A2, COL4A3, COLGALT2, COMMD1, CORO2B, COTL1, CPNE5, CPPED1, CPQ, CRACDL, CREB1, CREB5, CRTC3, CSMD1, CST6, CTIF, CTNNA1, CTNNBL1, CTRB2, CTTNBP2, CUX1, CUX2, CWF19L2, CXCR5, CYRIA, DAB2IP, DAOA, DAPK1, DAW1, DCBLD1, DCLK2, DCSTAMP, DCTN6, DELE1, DENND1A, DGKB, DGKD, DHX34, DIO2, DLGAP1, DLGAP4, DNAH5, DNM3, DOCK1, DOCK10, DOCK2, DPT, DPYSL2, DST, DTL, DTNB, DUSP26, DUSP7, DYM, DYSF, ECHDC1, EDEM3, EDIL3, EFHD1, EFNA5, EFNB2, EHD4, EID3, ELAVL1, ELAVL4, ELN, EOGT, EPC1, EPHA8, EPHB2, ERBB4, ERC2, ERCC1, ERCC4, ERG, ERGIC1, ERI1, ESPL1, EVC, EXOC2, EXPH5, EXT1, EZH1, FADS2, FAM107B, FAM228A, FAM53B, FBLN1, FBLN2, FBLN5, FBXO21, FER, FERMT2, FGF14, FGF18, FGF6, FGFR1, FGFRL1, FHIP1A, FHIT, FHOD3, FKTN, FLT1, FMNL2, FNBP1, FNIP1, FNIP2, FOLR3, FOXK1, FOXN3, FOXP1, FRMD4A, FSTL1, FTH1, FYCO1, FYN, FZR1, GABRR1, GALNT1, GALNT18, GALNT2, GAS2L1, GATA3, GATA6, GATAD2A, GBP3, GCNT2, GDF10, GEM, GFAP, GJA1, GK5, GLB1, GLIS3, GLP2R, GMDS, GNG12, GPAM, GPT2, GRB10, GREM2, GRIK1, GRK5, GSE1, GSG1L, GSPT1, GTF2IRD1, GTSF1L, GUCY1A2, GYG1, GYPC, HAAO, HDAC4, HECA, HECW2, HEMK1, HIP1, HIPK3, HLF, HNRNPA3, HNRNPD, HOGA1, HOXA3, HSPA12A, HSPA4L, HSPB7, IFT122, IGHMBP2, ILRUN, INSR, IRS1, ITGA9, ITGB5, ITGBL1, ITPKB, JADE1, JAZF1, JCAD, JPT2, KANK1, KCNE2, KCNG1, KCNMA1, KCNN2, KCNQ1, KCTD15, KDM1B, KDM2B, KDM4C, KIAA0930, KIAA1217, KIAA1549L, KIF2B, KIF3B, KSR2, LAMB1, LAPTM5, LDLRAD3, LDLRAD4, LDLRAP1, LGALS8, LGALS9, LGR4, LIMCH1, LIMS2, LLGL2, LMOD1, LPIN1, LPP, LPXN, LRMDA, LRP5, LRP6, LRRC1, LRRC4C, LRRFIP1, LSM4, LTBP1, LTBP2, LYPD6B, MACROD2, MACROH2A1, MAEA, MAF, MAN1C1, MAP1B, MAP3K14, MAP4, MAP6, MAPK10, MB21D2, MCMDC2, MECOM, MED13, MED24, MEGF6, MEGF8, MEIS2, MGLL, MICAL2, MICAL3, MICOS10-NBL1, MIMS1, MMP10, MN1, MPPED1, MPPED2, MRC2, MRPS23, MRPS35, MSH2, MSI2, MSRB2, MSX2, MTA3, MTHFD1L, MXRA7, MYLK4, MYO5B, MYOC, MYT1L, NAA25, NAGK, NAPG, NAV2, NCALD, NCAM1, NCF2, NCK2, NCOR2, NDEL1, NDUFA10, NECAB1, NECAB2, NEDD4L, NEK1, NELFCD, NEO1, NEURL1B, NFIA, NFIX, NIBAN1, NINL, NKAIN2, NKD1, NMT1, NOD2, NOMO2, NPAS2, NPAS3, NR2F2, NR5A2, NRP1, NRP2, NTN1, NTRK2, NUDT19, NUDT2, NUDT7, NUFIP2, NUP160, OAT, OBI1, OBP2B, ODF1, OPRK1, OSBP2, OSBPL10, OXNAD1, PALM2AKAP2, PAPSS1, PARD6B, PATJ, PAX2, PBX1, PCNX2, PCSK5, PDE8B, PDLIM4, PDPK1, PDZD2, PFKFB3, PFKP, PGA5, PHACTR2, PIEZO2, PIK3C2B, PIK3R1, PIP5K1C, PITPNM3, PKNOX2, PLA2G15, PLB1, PLEKHG1, PLSCR4, PLXNA1, PLXNA4, PLXNB1, PMEPA1, PNKD, POFUT3, PPFIA1, PPP1CB, PRDM16, PREPL, PREX2, PRKAG2, PRKCZ, PRKN, PRL, PRM1, PRR14L, PSMA1, PSMG1, PSPH, PTGER3, PTGFRN, PTGR3, PTK2, PTPN20, PTPRE, PTPRG, PWP1, PXDN, PXYLP1, RAB11FIP5, RAB29, RALGPS1, RASGRF1, RASSF3, RBFOX1, RBM19, RBM20, RBM38, RERE, REV1, REXO5, RFX8, RGS10, RHBDD1, RIN3, RIPOR3, RNASEH2B, RNF122, RNF144A, RNF152, RNF216, RPL15, RPLP1, RRBP1, RRM2, RSPO3, RTN4RL1, RUNX1, S100A4, SAMD5, SAP130, SCN11A, SCRG1, SDC3, SDK1, SDK2, SEC14L1, SEL1L3, SEMA6D, SEPHS1, SEPTIN8, SERP2, SERPINA1, SFRP1, SGCA, SH3RF3, SHANK2, SHROOM3, SIL1, SLC15A4, SLC1A3, SLC22A1, SLC22A3, SLC25A34, SLC25A47, SLC26A8, SLC26A9, SLC2A1, SLC35D2, SLC35D4, SLC40A1, SLC41A1, SLC41A3, SLC45A1, SLC4A7, SLC6A4, SLC6A5, SLC6A6, SLC7A6, SLC9A8, SMAD3, SMAD7, SMC1B, SMIM20, SMURF1, SNX29, SNX9, SOCS1, SOCS5, SORBS1, SOX17, SPACA1, SPATA24, SPECC1, SPIDR, SPINT2, SPON1, SRC, SRFBP1, SRSF12, SSBP3, SSH1, ST6GAL2, ST6GALNAC3, STAT1, STX8, STYXL1, SUB1, SULF2, SUN1, SUZ12, SVIL, SYNE1, SYNJ2, SYTL3, TACC2, TAF1B, TATDN1, TBC1D10A, TBC1D16, TBC1D21, TBC1D4, TCF4, TCF7L2, TCIRG1, TENM4, TENT4B, TESK1, TGFB2, THSD4, TIAM1, TIAM2, TLE1, TMEM132D, TMEM181, TMEM266, TMEM270, TMEM72, TNFAIP1, TNS1, TNS3, TP53BP2, TPCN1, TPH2, TRIM42, TRMT44, TRPS1, TSPAN33, TSPAN9, TTC27, TTC39A, TTC7B, TTLL11, TUBG2, TXNRD1, TXNRD2, UBA2, UBAP1L, UBE2H, UBE2QL1, UBTD1, UNC13C, UQCC1, UQCRHL, URB1, USH2A, UTP6, UVRAG, VAPA, VPS35L, VPS8, VRTN, VWC2, WDFY4, WFS1, WIF1, WSCD1, XPNPEP1, XPO6, ZBTB16, ZBTB17, ZBTB7C, ZDHHC7, ZNF365, ZNF503, ZNF664-RFLNA, ZNF704, ZNF827, ZNRF3, ZRANB1, ZSWIM4

Column: mmc2.xlsx-Table_1C-Table_1C_Atherosclerosis-associated_hypomethylated_DMRs_with_PMD_-40
Caption: Multimedia component 2
Genes (38): CRACR2A, CRLF1, DAOA, DMRT3, DMTN, DUSP4, ELMOD1, FAM117A, FHAD1, GDF6, GLRX, GMDS, GNG7, HABP2, HIC1, KCNH2, LRRC30, MIER3, MLN, NEUROD6, NKX6-1, NR2F2, NUAK1, OR8B8, PRDM16, PTPRD, RBM19, SCRG1, SLC1A5, SPATA13, SPTBN1, STK24, TBX1, TBX3, TIFAB, TNFSF9, TRPV2, ZNF273

Column: mmc2.xlsx-Table_1D-Table_1D_Atherosclerosis-associated_hypomethylated_DMRs_with_PMD_-20_to_-40
Caption: Multimedia component 2
Genes (786): AACS, ABL1, ABR, ABRAXAS2, ACKR3, ACOT7, ACTL7B, ACTL8, ACTR3B, ACTRT2, ADA2, ADAMTS5, ADAMTS7, ADARB2, ADCYAP1R1, ADGRV1, ADORA2A, ADRA1A, ADRA2B, ADRA2C, ADTRP, AFAP1, AFAP1L2, AFF1, AGT, AGTPBP1, AHRR, AHSP, AK2, AKAP1, AKAP13, ALAS1, ALDH3B2, ALOX5AP, ANGPT1, ANK1, ANK2, ANKDD1A, ANKRD55, ANOS1, ANTXR2, ANXA2R, AP3S2, APOBEC3D, APOBEC3H, APOBR, APOL3, ARFGEF3, ARHGAP17, ARHGAP22, ARHGAP25, ARHGAP26, ARHGEF19, ARHGEF2, ARHGEF3, ARL4C, ARRB1, ARSG, ART1, ARVCF, ASAP1, ASAP2, ASIC2, ASS1, ATL2, ATP12A, ATP8A2, ATP9A, AXIN2, B4GALT1, BAHCC1, BAIAP2, BANF2, BASP1, BATF3, BCAR1, BCL11A, BCL11B, BCL2, BCOR, BEND3, BHLHE40, BMP8A, BRME1, BRSK2, C17orf113, C1QTNF3, C1QTNF5, C20orf203, C2CD2, C2CD4B, CABLES1, CABP1, CACNA2D3, CACNA2D4, CACNG2, CALCA, CAMK1D, CAMK2B, CAMTA1, CAPG, CARHSP1, CASTOR1, CASZ1, CAVIN2, CCDC136, CCDC182, CCDC188, CCDC40, CCDC63, CCDC88C, CCDC97, CCNY, CCR7, CCRL2, CD244, CD38, CD72, CD81, CD82, CD8A, CD93, CDH11, CDH26, CDKN3, CELSR1, CFAP77, CFC1, CHRNA1, CHST3, CIDEA, CIROZ, CLIC4, CLIC6, CLINT1, CLNK, CMTM4, CMTM8, CNTFR, CNTNAP3, COL12A1, COL15A1, COL1A1, COL27A1, COL5A1, COL6A3, COL8A2, COLEC12, COPRS, COPS8, CORO1A, COTL1, CPA5, CPAMD8, CPXM2, CRABP2, CSF2, CSF3R, CTIF, CTR9, CTSH, CUBN, CUX2, CYP26A1, CYREN, CYTH3, CYYR1, DAB2IP, DAZAP2, DCANP1, DCHS2, DCP1B, DDX1, DDX3X, DENND6A, DERA, DGKD, DISC1, DLGAP4, DLX1, DLX2, DLX4, DMRT1, DMRT3, DNAAF9, DNAH5, DNAJB1, DNAJB12, DNMBP, DNTT, DOK2, DPP6, DPPA5, DRC11L, DUSP5, DYRK1A, EBF2, EBF3, EFCC1, ELF4, ELFN1, ELK3, ELMO1, EML1, EML6, EMP1, EMP2, EMX2, ENTPD1, EOMES, EPGN, EPHA4, EPS15, ERC2, ESR1, ESRRB, ESRRG, EYS, F2R, F2RL1, F2RL3, FAM107B, FAM171A1, FAM20A, FAM241B, FAM50B, FAM78A, FARP1, FAT3, FATE1, FBP2, FCER1G, FCHO1, FCRL5, FGD5, FGF18, FGF19, FGF3, FGF9, FGFR2, FGR, FKBP1A, FLRT2, FOXB2, FOXF2, FOXP4, FPGS, FRAT2, FREM3, FRMD4A, FRMD4B, FSHR, FURIN, FXYD2, FXYD6-FXYD2, FYN, FZD7, GALNT17, GALNT18, GARIN4, GARNL3, GAS7, GATA3, GATAD2A, GBP2, GCOM1, GDF10, GDF6, GDPD5, GFAP, GFI1, GFOD1, GFRA2, GGA3, GGT5, GIPC2, GJA5, GLIPR2, GLRX, GNA12, GNG4, GP5, GP9, GPATCH2, GPC6, GPR146, GPR68, GPR78, GRAMD4, GRB10, GREM2, GRIK3, GSE1, GSG1L, GSTO2, GUCY1A1, GYPC, H1-10, HCN2, HCST, HDGFL1, HHIPL1, HIC1, HIVEP3, HMX1, HNF1A, HNF4G, HNRNPA3, HOXC5, HPCAL1, HSPA12A, HSPA12B, HVCN1, IDO2, IDS, IFITM1, IFT140, IGDCC4, IGF2R, IGSF21, IKZF1, IL2RA, IL34, IL40, INHBA, INPP5D, IQCE, IQSEC1, IRAG2, IREB2, IRF5, IRGC, IRX1, ITGB1, ITPR3, JAK1, JARID2, JCAD, KANK4, KAZN, KCNA4, KCNA5, KCNC1, KCNK3, KCNK9, KCNN3, KCNQ1, KCTD2, KDM4B, KDM4C, KIAA0513, KL, KLF16, KLF2, KLHDC8A, KLHL26, LAMA3, LAMA4, LAPTM5, LARGE1, LAT2, LBH, LBR, LCA5, LCOR, LDLRAD4, LFNG, LHFPL3, LHFPL7, LIFR, LIMD2, LIMK1, LITAF, LMO2, LMTK1, LMTK2, LMX1B, LPIN2, LRMDA, LRRC10B, LRRC32, LRRC38, LRRC75A, LRRN1, LSM4, LSP1, LTB4R, LTBP4, LXN, LZTS1, LZTS3, M1AP, MACROD1, MAD1L1, MAF, MAFB, MAGI2, MAML3, MAN1C1, MAP1LC3B2, MAP4K4, MAPK13, MAPKAPK2, MATN2, MBL2, MBOAT1, MCIDAS, MED12L, MED9, MEOX1, MERTK, MEX3A, MEX3C, MFNG, MFSD12, MGAT3, MGRN1, MICALL2, MLNR, MOB3A, MOGAT2, MPPED2, MPRIP, MRTFA, MSC, MSR1, MSX1, MSX2, MTSS1, MTURN, MXI1, MYC, MYH9, MYL10, MYO9B, MYOF, MYT1L, NAB1, NANOS3, NBDY, NCR2, NDRG1, NDUFA8, NECTIN2, NEK6, NES, NEUROD2, NFAT5, NFATC2, NFIB, NFKBIA, NGF, NHSL2, NKX1-1, NKX2-5, NKX3-1, NKX3-2, NKX6-1, NMT2, NMUR1, NOSIP, NPAS2, NPVF, NR2E1, NR2F2, NR3C1, NR5A2, NRG2, NRL, NRXN1, NSG2, NSMCE1, NT5DC4, NT5M, NTN1, NTRK3, NUDT5, NXT1, OAS2, OLIG3, ONECUT1, OPRM1, OSBP2, OTOL1, PACSIN2, PALM2AKAP2, PARD3, PARVB, PARVG, PAX2, PAX7, PAX9, PDCL, PDE9A, PDGFA, PDGFB, PDZD2, PEDS1, PEMT, PFDN4, PGF, PGS1, PHF21B, PHLDA1, PIEZO2, PIK3CD, PIK3R5, PITPNC1, PITPNM3, PLA2G2A, PLA2G2C, PLA2G5, PLAT, PLAU, PLCG2, PLCL2, PLEKHA2, PLEKHG1, PLEKHG5, PLEKHO2, PLVAP, PLXNA2, PLXNA4, PLXND1, PMCH, POC1A, PODXL, POMGNT2, POU6F1, PP2D1, PPARD, PPARGC1A, PPFIBP1, PPP1R21, PPP2R2C, PRDM16, PREX1, PRKAR1B, PRKCA, PRKCH, PRKCZ, PRKRIP1, PRMT7, PROCR, PRR5, PRRX1, PRX, PSMA6, PTCH1, PTER, PTGER2, PTGER4, PTGES, PTGIS, PTK2, PTPN14, PTPN6, PTPRD, PTPRE, PTPRG, PTPRO, PTPRT, PUDP, QTMAN, R3HCC1, RAB11FIP4, RAB17, RAB28, RAB31, RAI1, RALGDS, RAP1B, RAPGEF1, RAPGEF5, RASD2, RASGRF1, RASIP1, RASSF2, RBFOX1, RBM20, RCOR3, REELD1, REG3G, REV1, RFX2, RFX4, RFX8, RGMA, RGS10, RGS12, RGS6, RHBDF2, RHOB, RIN2, RINL, RIPOR2, RIPOR3, RNF126, RNF213, RNF4, RNLS, ROR2, RPEL1, RPS24, RUNX1, RUNX3, RXFP2, RXRA, RYBP, RYR3, SAE1, SALL1, SAMD11, SBK1, SBSPON, SCNN1A, SCRG1, SDK1, SDK2, SEMA4D, SEPTIN6, SEPTIN9, SERTAD2, SGMS1, SH2D3C, SH3BP4, SH3GL1, SH3PXD2A, SHB, SHISAL1, SHLD1, SHOX, SIM2, SIN3B, SIPA1L1, SIPA1L3, SIX2, SIX3, SKAP2, SLAMF1, SLC1A5, SLC20A2, SLC23A2, SLC27A1, SLC28A3, SLC2A3, SLC2A5, SLC35E1, SLC37A1, SLC37A3, SLC38A10, SLC39A11, SLC6A4, SLC6A6, SLC6A7, SLC8A1, SLFN5, SLIT3, SLN, SMAD7, SMCO2, SMG6, SMTNL2, SNAI1, SNX29, SOCS3, SOX8, SP100, SP6, SPATA13, SPATA31D1, SPEG, SPIDR, SPTBN1, SRC, SRGAP1, SSBP3, SSR1, ST3GAL2, ST3GAL3, ST3GAL5, STAMBPL1, STARD13, STAT5B, STBD1, STC1, STK10, STK24, STK3, STX1A, STX1B, SV2C, SWAP70, SYN3, SYNE3, SYT12, TAB2, TAF1B, TAFA1, TAS1R2, TBC1D2B, TBX1, TBX15, TBX2, TBX5, TCF20, TCF23, TENT5C, TEX101, TEX264, TEX51, TGFB1, THBS1, TIE1, TIFAB, TLE3, TMCC3, TMEM100, TMEM127, TMEM132B, TMEM18, TMEM229A, TMEM41B, TMEM63C, TNFRSF1B, TNFRSF8, TNNI2, TNP1, TNRC6B, TNS4, TOLLIP, TPP2, TRABD2B, TRAPPC9, TRERF1, TRIB1, TRIM14, TSN, TSPAN15, TSPAN18, TTC38, TUBA8, TUNAR, TWIST1, TXLNB, TXN2, UACA, UBASH3B, UBL4B, UBTD2, UNC5B, UPP1, URB2, USP6NL, UTRN, UXS1, VAMP8, VAPA, VAV2, VPS37B, VRTN, VSIR, VSX1, WFS1, WNK4, WNT7B, WWOX, XKRX, YPEL2, ZBTB7C, ZC3H12D, ZDHHC14, ZDHHC7, ZEB2, ZFAND6, ZFAT, ZFHX3, ZFP36L1, ZFR2, ZFYVE16, ZNF217, ZNF365, ZNF423, ZNF493, ZNRF1, ZSWIM2

Column: mmc6.xlsx-TableS5-Table_S5_Median_expression_levels_for_genes_displayed_in_figures_or_related_genes_in_the_same_family
Caption: Multimedia component 6
Genes (56): ACTA2, CD79B, COL4A1, COL4A2, ELN, HOXA1, HOXA10, HOXA11, HOXA2, HOXA3, HOXA4, HOXA5, HOXA6, HOXA7, HOXA9, HOXB2, HOXB3, HOXB4, HOXB5, HOXB6, HOXB7, HOXB8, HOXB9, HOXC10, HOXC11, HOXC12, HOXC13, HOXC4, HOXC5, HOXC6, HOXC8, HOXC9, HOXD1, HOXD10, HOXD11, HOXD12, HOXD13, HOXD3, HOXD8, HOXD9, MX2, MYH10, MYH11, MYOCD, NDE1, PTPN6, SH3BP2, SMAD3, SRF, TBX1, TBX15, TBX18, TBX2, TBX20, TBX3, TBX5

Column: mmc4.xlsx-Table_3B-Table_3B_Genes_associated_with_super-enhancers_in_aorta_and_also_with_athero_DMRsa
Caption: Multimedia component 4
Genes (39): ACTL8, ADRA1A, ARHGEF2, BMP8A, C1QTNF3, C2CD4B, CD81, CD93, CYP26A1, DMRT1, EMP2, FGF3, FPGS, IFITM1, IFT140, LHFPL7, MYOF, NANOS3, NDRG1, NFIB, NMUR1, PLEKHA2, PLXND1, POC1A, PPP2R2C, PTGES, R3HCC1, ST3GAL5, STAMBPL1, TBC1D2B, TBX2, TGFB1, TNFRSF1B, TNP1, TXN2, UBASH3B, WNT7B, ZEB2, ZFP36L1

Column: mmc4.xlsx-Table_3B-Unnamed_1
Caption: Multimedia component 4
Genes (24): ABL1, ABR, ARVCF, ASAP2, CABLES1, DAB2IP, DLGAP4, GALNT18, HABP2, LRRC32, LSM4, MYT1L, NEK6, NR2F2, NTN1, NUAK1, PDGFA, PTGIS, RAB11FIP4, RAI1, RBM20, RFX2, RHOB, SRC

Column: mmc4.xlsx-Table_3B-Unnamed_2
Caption: Multimedia component 4
Genes (503): A4GALT, ABCC1, ACCSL, ACSS1, ACTN1, ACTN4, ADAMTSL4, ADCY5, AEBP1, AHDC1, AHNAK, AKAP1, ALDH4A1, ALKBH3, ALOX5AP, ALPK3, ANKS1A, ANO1, ANO2, ANTXR1, ANXA11, ANXA2, AOPEP, AQP1, ARFGAP3, ARHGAP10, ARHGEF10L, ARHGEF17, ARID1B, ARID5B, ASB13, ASIC2, ASPN, ATG7, ATOH8, ATP10A, ATP2B4, ATP8B1, ATXN10, B3GNT7, B4GALNT3, BCAR1, BCL2L11, BCL9L, BCR, BID, BMF, BMPR1A, BRD4, BRSK2, C1QTNF1, C1QTNF7, C1QTNF8, C1orf198, CABIN1, CACNA1A, CACNA1C, CALD1, CALM3, CAMK2G, CAPN9, CAPZB, CASZ1, CAV1, CBR4, CCN1, CCN5, CD9, CDC42EP4, CDS2, CEP120, CHST3, CITED4, CLMP, CMKLR1, COL13A1, COL16A1, COL27A1, COL4A2, COL5A1, COL8A1, COPRS, CORO1C, CORO2B, COX7A1, CPO, CPXM2, CREB3L2, CRIM1, CSDC2, CSPG4, CSRP1, CTAGE1, CTBP2, CTDSP2, CTIF, CTRB1, CXCR5, CXXC5, CYB5R3, DAAM1, DAAM2, DHRS3, DISP2, DKK3, DLGAP1, DNAJB5, DOCK5, DPYSL2, DSTN, DUSP7, ECE1, EDEM3, EEF2K, EHD1, EHD4, ELN, EML4, ENTPD6, EPAS1, EPS15L1, ERCC1, ERG, ERGIC1, ERRFI1, ETS2, ETV6, EXT1, EYA2, FADS2, FADS3, FAM180A, FANCC, FBLN1, FBLN5, FBXO32, FEM1B, FGFR1, FLNB, FOSL2, FOXC1, FOXL1, FOXN3, FOXP1, FOXS1, FSCN1, FSTL1, FTH1, FYCO1, GADD45A, GALNT2, GATA6, GFPT1, GMDS, GMPR, GNG12, GPR17, GPR26, GPRC5A, GPRC5C, GRK5, GSN, HAAO, HCRTR1, HDAC5, HDAC7, HEG1, HEY2, HEYL, HK1, HLF, HMCN2, HOXA2, HOXA3, HRH1, HS1BP3, HSPB1, HSPB7, HSPG2, IFFO2, IGFBP2, IGFBP5, IGFBP7, IL17B, IPPK, IQSEC1, IRAG1, IRF2BP2, IRF2BPL, ITGA11, ITGA9, ITGB5, ITPKB, JAG1, JPH2, KALRN, KANK1, KANK2, KBTBD13, KCNA5, KCNB1, KCNJ15, KCNMA1, KCNQ4, KCTD10, KLF10, KLF2, KLF9, KLHL38, KRT7, LASP1, LBH, LCLAT1, LDB3, LDLRAP1, LGR6, LHFPL2, LIMD1, LIMS2, LINGO1, LMCD1, LMNA, LMOD1, LOXL1, LOXL2, LPP, LRIG1, LRP1, LRP5, LRRC8A, LRRFIP1, LTBP1, LTBP2, LYZL1, LYZL2, MACF1, MACROH2A1, MAFK, MANBAL, MAP1B, MAP6, MBNL2, MBOAT2, MECOM, MEGF6, MEIS1, MFAP4, MGLL, MICAL2, MICAL3, MN1, MOB2, MPG, MRGPRD, MRPS23, MSI2, MTCL2, MTSS2, MXRA7, MYBL1, MYH10, MYH11, MYH9, MYL9, MYLIP, MYLK, MYLK4, MYO18B, MYO1C, MYO9B, MYOM3, MYOZ2, NAV1, NAV2, NCOR2, NCS1, NDEL1, NDFIP1, NDST1, NEDD9, NEURL1B, NFIA, NFIC, NFIX, NHERF2, NIBAN1, NIBAN2, NINJ2, NKD1, NMNAT2, NNMT, NOA1, NPLOC4, NPR1, NR3C2, NR4A1, NTF3, NUFIP1, NXPH3, NXT1, OPTC, OSBPL5, OSR1, P2RY2, PACSIN2, PALLD, PCSK7, PDGFRB, PDLIM1, PDLIM4, PEX14, PFKFB3, PGBD5, PHLDB1, PIK3C2B, PIP5K1C, PITRM1, PKD1, PKDCC, PLB1, PLCB2, PLEKHA1, PLEKHF1, PLEKHG3, PLEKHG6, PLXDC1, PLXNA1, PLXNA2, PLXNB1, PMEPA1, PMFBP1, PMM1, POLR3E, PPIF, PPP1CB, PPP1R3C, PPP6R3, PRDM11, PRDM16, PRDM6, PREX1, PRICKLE2, PRKAR1B, PRKG1, PROKR2, PRRX2, PSMB7, PSMG1, PTGIR, PTH1R, PXDC1, PXDN, PYGB, QRFP, QTMAN, RAB17, RAB20, RAD51B, RAI14, RAMP1, RAPGEF1, RASA2, RASSF3, RBPMS, RERE, REV3L, RGS10, RGS3, RHOBTB2, RIN2, RIN3, RNF216, ROR1, RPL37A, RPL39L, RRBP1, RUSC2, SAMD4A, SCARB1, SCHIP1, SCRG1, SDC4, SEMA4A, SERPINH1, SETD1B, SH3PXD2A, SH3RF3, SHB, SHISA4, SHROOM3, SIL1, SKI, SLC1A2, SLC22A23, SLC22A3, SLC25A26, SLC25A51, SLC28A1, SLC2A1, SLC2A9, SLC35D4, SLC35F1, SLC45A1, SLC6A1, SLC9A8, SLCO3A1, SLX4IP, SMAD3, SMAD7, SMARCD3, SMIM18, SMOX, SMTN, SNX18, SORBS1, SORBS3, SP3, SPARC, SPATA2, SPC24, SPECC1, SPEG, SPEN, SPINT2, SPSB1, SSBP3, SSH1, ST3GAL1, ST6GAL2, STK11, STK17A, STK40, STOML1, STX8, SUFU, SULF2, SUN1, SVIL, SYNE3, SYNJ2, SYNPO, SYNPO2, TACC2, TBC1D10A, TCF7L2, TCP11, TGM2, THRB, THSD4, TIMP2, TINAGL1, TK2, TLE1, TLN2, TMEM184B, TMEM242, TNRC18, TNS1, TNS3, TOB2, TOX2, TP53BP2, TPCN1, TPM1, TPM4, TRAF1, TRAK1, TRAM2, TRIM47, TRPM3, TSPAN2, TTC7A, TTC8, TTLL11, TUBG2, TXNRD2, UBE2F, UBE2H, UPK2, VAC14, VGLL4, WBP1L, WDR1, WFS1, WWP2, WWTR1, XPNPEP1, YPEL2, ZBTB16, ZBTB17, ZBTB38, ZBTB48, ZFHX3, ZMIZ1, ZMYND8, ZNF169, ZNF503, ZNF532, ZNF618, ZNRF3, ZRANB1, ZSWIM4, ZYX

Column: mmc5.xlsx-Table_4-Table_4_Genes_with_atherosclerosis-associated_DMRs_that_have_been_described_in_the_literature_PMIDs_as_related_to_atherosclerosis
Caption: Multimedia component 5
Genes (267): ACTA2, ADORA2A, AEBP1, AGT, ALDH2, ALDH3A1, ALOX5AP, ANXA2, AOC3, APOB, ARID5B, ATF3, ATG16L1, ATP10D, ATP2A2, BATF, BCL2, BIRC3, BMPR1A, BRCA1, C1QTNF3, CACNA1C, CALCA, CARD10, CARHSP1, CBS, CCN1, CCN2, CCR7, CCRL2, CD40, CD6, CD81, CD83, CD8A, CD9, CD93, CDH13, CDK9, CDKAL1, CHST11, CIITA, CMKLR1, COL14A1, COL15A1, COL1A1, COL1A2, COL2A1, CPT1A, CREB1, CSF2, CTSH, CXCL12, CXCR4, CXCR5, CYP26A1, CYP26B1, CYSLTR2, DAB2IP, DES, DLK1, DNAJB1, DNMT3A, DNTT, DPP4, DPP9, E2F1, EBF1, ECE1, EEF2K, EGFR, ELN, EPAS1, EPHA4, EPHB2, ESR1, ETS2, FADS2, FBLN5, FBN1, FGFR1, FGFR2, FHL2, FN1, FOXP1, FURIN, FYN, GC, GCLM, GJA1, GJA5, GRK5, GSTO2, HABP2, HDAC9, HHIPL1, HMOX1, HMX1, HSPA4, IGF1, IGF2BP2, IGFBP4, IKBKB, IL12RB1, IL1R1, IL2RA, IL4, ILK, INSR, IRF2BP2, IRF5, IRS1, IRS2, ITGA8, ITGB1, ITGB3, JAZF1, KLF2, LDB2, LDLR, LIPC, LMNA, LPL, LPP, LRP1, LRP5, LRP6, LRP8, LTA4H, LTB4R, LTBP1, LYN, MAP4K4, MAPK1, MB, MERTK, MKI67, MLH1, MMP2, MYC, MYH10, MYH11, MYLK, MYOCD, NCF2, NDST1, NFAT5, NGF, NOD1, NOD2, NOS1AP, NPR1, NR1H4, NR2F2, NR4A1, NR5A2, NRG1, NRIP1, NRP1, NTN1, NTRK2, PAH, PALLD, PAPPA, PARP1, PCSK5, PDE3A, PDE4D, PDGFA, PDGFB, PDGFRB, PECAM1, PEMT, PFKFB3, PGF, PHLDA1, PLA2G15, PLA2G2A, PLA2G5, PLAT, PPARD, PPARG, PPARGC1A, PREP, PREX1, PRKCB, PROCR, PTEN, PTGER3, PTGER4, PTGES, PTGIR, PTGIS, PTK2, PTPN3, PTPN6, RALBP1, RAPGEF5, RCAN1, RGS5, RHOB, RORA, RUNX3, RYR3, S100A4, SASH1, SCAP, SCARA5, SCARB1, SDC2, SEMA4D, SERPINA1, SGMS1, SKAP2, SLC23A2, SLC2A1, SLC2A3, SLC40A1, SLC6A4, SMAD3, SMAD7, SMPD1, SOCS1, SOCS3, SOD2, SOD3, SORL1, SPARC, SPEG, SPEN, SRC, SRF, ST3GAL5, STAT1, STIM1, STS, SYT1, TBX18, TCF7L2, TFEB, TGFB1, TGM2, TICAM1, TIE1, TIMP2, TLR4, TNC, TNFRSF1B, TNFRSF8, TNFRSF9, TNFSF11, TNS1, TOLLIP, TPM4, TRAF1, TRAF5, TRIB1, TSN, TWIST1, TXN2, TXNL1, TXNRD1, UNC5B, VAV1, VCAM1, VCAN, VCL

Column: mmc5.xlsx-Table_4-Unnamed_4; mmc5.xlsx-Table_4-Unnamed_8; mmc5.xlsx-Table_4-Unnamed_12; mmc5.xlsx-Table_4-Unnamed_16; mmc5.xlsx-Table_4-Unnamed_20; and 4090 more
Caption: Multimedia component 5
Genes (72): PTPN6, RALBP1, RAPGEF5, RCAN1, RGS5, RHOB, RORA, RUNX3, RYR3, S100A4, SASH1, SCAP, SCARA5, SCARB1, SDC2, SEMA4D, SERPINA1, SGMS1, SKAP2, SLC23A2, SLC2A1, SLC2A3, SLC40A1, SLC6A4, SMAD3, SMAD7, SMPD1, SOCS1, SOCS3, SOD2, SOD3, SORL1, SPARC, SPEG, SPEN, SRC, SRF, ST3GAL5, STAT1, STIM1, STS, SYT1, TBX18, TCF7L2, TFEB, TGFB1, TGM2, TICAM1, TIE1, TIMP2, TLR4, TNC, TNFRSF1B, TNFRSF8, TNFRSF9, TNFSF11, TNS1, TOLLIP, TPM4, TRAF1, TRAF5, TRIB1, TSN, TWIST1, TXN2, TXNL1, TXNRD1, UNC5B, VAV1, VCAM1, VCAN, VCL

Column: mmc3.xlsx-Table_2C-Table_2C_Atherosclerosis-associated_hypomethylated_DMRs_were_linked_to_genes_highly_enriched_in_the_GO_term_skeletal_system_differentiation
Caption: Multimedia component 3
Genes (95): ANKH, ASXL1, AXIN2, BMP2, BMP4, BMP8A, BPNT2, CD44, CDH11, CHD7, COL12A1, COL13A1, COL1A1, CYTL1, DLX1, DLX2, DSCAML1, EPHA2, EYA1, FAM20C, FGF18, FGF9, FGFR2, FOXC1, FOXD2, GAS1, GDF10, GDF2, GJA5, GLI3, GSC, HAND2, HIF1A, HOXA4, HOXA5, HOXA6, HOXA7, HOXA9, HOXB5, HOXB6, HOXC4, HOXC5, HOXC6, HOXC8, HOXC9, HOXD3, HOXD8, IGF1, IGFBP4, MATN1, MDFI, MSX2, NAB1, NFIB, NKX3-2, OSR2, PAX7, PITX1, PRKCA, PRRX1, PTGER4, RAI1, ROR2, RPL38, RSPO2, RUNX1, RUNX3, SATB2, SEMA4D, SFRP1, SH3PXD2B, SHOX, SIX2, SLC38A10, SNAI1, SOX11, SOX6, SOX9, SP3, SPP2, SULF2, TBX1, TBX15, TBX3, TBX4, TGFB1, TGFBR1, THBS1, TWIST1, TWIST2, UNCX, WNT5A, WNT5B, WNT7B, WWOX
